Paper: PMC3766266 (part 45 of 105)
Gene lists read by software from the paper's tables and supplementary files (Rummagene). Names were converted to human gene symbols, whatever the organism studied; row order is not kept.

Column: 1476-4598-12-70-S6.xlsx-c2_all_v3_1_symbols_7ARACNE_FAe-Unnamed_85
Genes (1141): ABCA1, ABCB1, ABCB9, ABHD11, ABHD12, ABHD17C, ABI2, ABR, ACAA1, ACACB, ACAT2, ACE, ACKR3, ACSL3, ACTN1, ACTR1A, ACTR3, ACVR1C, ADAM23, ADAM28, ADAMTS3, ADAP2, ADCY9, ADGRE1, ADM, AIFM1, AIM2, AK2, AK4, AKAP1, AKAP12, AKAP9, AKIRIN2, AKR1B1, AKR1C1, AKT1S1, ALDH1A3, ALDH4A1, ALDOC, ALG13, ALPL, ALX4, AMY1A, ANAPC4, ANAPC5, ANKRD1, ANKRD36, ANKRD55, ANKS1B, ANP32A, ANP32E, AP1S2, AP1S3, AP2A1, AP3S1, APLF, APLN, APLP1, APOA2, APOBEC3G, APOE, APOL3, APOL6, ARF4, ARFGAP3, ARHGAP15, ARHGDIB, ARHGEF26, ARHGEF9, ARL2, ARL4A, ARPC2, ARPC5, ASB1, ASL, ATF2, ATF5, ATG5, ATOSB, ATP11B, ATP1B1, ATP1B2, ATP2B2, ATP5F1A, ATP5F1C, ATP5MF, ATP6V0C, ATP6V1D, ATP8B4, AURKA, AURKB, AVPI1, B3GNT5, BAG1, BASP1, BBC3, BBS2, BCHE, BCL11A, BCL2A1, BCL7A, BCR, BEX4, BICD2, BIK, BIRC2, BMAL2, BMI1, BMP1, BOP1, BRCA1, BRD3, BTG3, C11orf52, C11orf96, C1QB, C1QTNF12, C1S, CACNA1A, CACNA1E, CACNB4, CACNG5, CACYBP, CADM3, CADPS, CALCRL, CALU, CAMSAP1, CAP1, CAPG, CAPN3, CAPN6, CAPZA1, CASP4, CATSPER2, CBLB, CBLC, CBR4, CCAR1, CCDC14, CCDC85A, CCL24, CCL25, CCL3, CCNA2, CCNB1, CCNB2, CCND1, CCNE2, CCNYL1, CCR7, CCT5, CD207, CD24, CD2BP2, CD34, CD36, CD38, CD4, CD40, CD44, CD46, CD48, CD70, CD99, CDC20, CDC42, CDC42EP2, CDC45, CDCA7, CDH13, CDH2, CDH24, CDH6, CDHR2, CDK18, CDK8, CDKAL1, CDKL3, CDKN1A, CDKN1B, CDKN1C, CDKN3, CDO1, CDX4, CDYL2, CEBPD, CELF2, CENPN, CENPO, CEPT1, CERS1, CETN2, CFL2, CHCHD3, CHCHD4, CHD9, CHGB, CHMP4C, CHMP5, CHORDC1, CHRNB1, CIRSR, CITED2, CKM, CLDN10, CLMB, CLPX, CMTM3, CNGB1, CNNM4, CNOT10, CNOT12, CNOT4, COBL, COL15A1, COL5A2, COL8A1, COP1, COPS5, CORO1C, COTL1, COX8A, COXFA4, COXFA4L3, CPNE3, CPSF2, CPXM1, CRABP2, CREB3L2, CRIM1, CRYBG3, CRYZ, CSTF1, CTNNA2, CTNS, CTPS2, CTSC, CTSL, CUL2, CUL9, CXCL1, CXCL14, CXCL3, CXCR3, CXCR4, CYP27A1, CYP2C18, CYSTM1, CYTIP, DAP3, DBI, DBP, DCAKD, DDAH1, DDIT3, DDR1, DDX1, DDX17, DEPDC1, DES, DHFR, DHODH, DKC1, DKK1, DLG3, DNAJA4, DNAJB1, DNAJC22, DNTTIP1, DPEP2, DPY19L1, DPYSL2, DRC9, DST, DUSP4, DUSP9, DUT, DYRK4, E2F8, ECHS1, ECT2, EFNB1, EFNB2, EFTUD2, EGFR, EGR1, EGR2, EIF2AK1, EIF2S2, EIF3A, EIF4B, EIF4G2, ELF2, ELK3, ELP3, EMP3, EMX1, ENC1, ENDOD1, ENO2, ENPP1, ENPP5, ENTPD4, EPB41L4A, EPHA3, ERBB3, ERBIN, ERCC6, ERO1A, ERRFI1, ESD, ETF1, ETFB, ETHE1, EWSR1, EXOSC4, EYA3, F10, F11R, F12, F2, F2R, F2RL1, FABP4, FAM107B, FAM110B, FAM131A, FAM174B, FAM199X, FAM234A, FAM241A, FAM53B, FAM76B, FANCA, FARP1, FARSA, FBN1, FBP1, FBXO27, FBXO36, FBXW2, FCER1G, FCGBP, FEM1B, FER, FEV, FGF2, FGF23, FGFBP1, FGFR3, FKBP11, FKBP14, FLNB, FLOT1, FLRT3, FLT3, FMO1, FNDC3A, FOS, FOSL2, FOXK2, FOXM1, FOXO3, FOXP3, FRA10AC1, FXR1, FXYD4, FYN, FZD5, GABBR1, GABRP, GADD45B, GALC, GALNT10, GALNT7, GALNTL6, GAPDH, GBE1, GBP1, GCAT, GCLM, GCNT2, GDF10, GET1, GID4, GIPC2, GJA1, GJB6, GJD2, GLRB, GLRX3, GLS, GLT8D1, GLYATL1, GMCL1, GMPR, GNGT2, GPC4, GPD1, GPER1, GPR132, GPRC5B, GPT2, GPX2, GPX4, GRAMD4, GRB2, GRB7, GRHL1, GRIA2, GRIK1, GRIK3, GRK5, GSK3A, GSN, GSR, GSTM2, GSTP1, GSTT1, GUCD1, GUCY2C, GYS1, GYS2, H2AC18, H2BC11, H2BC12, H2BC15, H3-3A, H3-3B, H4C14, H4C3, H4C8, HABP4, HAPLN1, HAS2, HAS3, HBEGF, HCFC1R1, HCN2, HDAC6, HDDC2, HELZ2, HERC4, HGFAC, HHAT, HILPDA, HIP1R, HIVEP3, HK1, HK3, HLA-E, HM13, HMGA2, HMGCR, HMGXB4, HMOX1, HNRNPD, HOXA6, HOXB6, HOXC6, HOXD4, HPS3, HRCT1, HSPA4L, HSPA6, HTR2B, ID1, ID2, IDH2, IDH3A, IFI16, IFI44, IFIH1, IFIT2, IFITM1, IFNA10, IFNA7, IFNA8, IFNB1, IFRD1, IGBP1, IGF1R, IGFBP6, IGSF1, IL17C, IL17RA, IL17RB, IL23A, IL5, ING2, INHBB, INPP5B, INPP5K, INSIG2, IQGAP2, IRAG2, IRF1, IRS1, IRX1, ITCH, ITGAL, ITGB3BP, JPT1, JUNB, JUND, JUP, KATNBL1, KCNE3, KCNJ3, KCNK1, KCNK15, KCNN4, KCTD11, KCTD2, KCTD3, KDELR2, KDELR3, KDM5B, KDM8, KDR, KHSRP, KIAA0040, KIF14, KLC4, KLF4, KLHL13, KLHL4, KLK3, KPNA4, KPNA5, KRT16, KRTAP4-3, KTN1, KYAT3, L1TD1, LAMP1, LAMP3, LAMP5, LAPTM4B, LAPTM5, LARP1, LATS2, LBR, LCOR, LDB3, LDHA, LDLRAD4, LEP, LEPROT, LGALS1, LGALS3, LGALS4, LGALS9, LIAT1, LIMK1, LIN7A, LIPA, LITAF, LMNB2, LOXL2, LRP10, LRP3, LRRC31, LRRTM3, LSM14B, LTB4R, LTF, LUC7L3, LUM, LXN, LYSET, MACF1, MAD1L1, MAF1, MAGED2, MAOB, MAP1B, MAP2K1, MAP2K5, MAP3K4, MAP4K4, MAPKAPK2, MAPT, MATK, MATN2, MBNL3, MC4R, MCF2, MCM4, MCM5, MCM6, MCM7, MCM8, MCRIP2, MCUB, MDP1, ME3, MED13L, MED20, MELK, METAP1, MFAP5, MFSD11, MKI67, MLLT3, MLST8, MMD, MMP11, MMS22L, MOV10, MOXD1, MPZL2, MRPL30, MRPL35, MRPS15, MRPS28, MSH6, MT1A, MTERF1, MTHFD2, MTRES1, MUC1, MUTYH, MXRA7, MYBL1, MYC, MYH9, MYO10, MYO5A, MZT2B, NAA10, NAA15, NAA35, NAA38, NACC2, NADK, NAP1L2, NASP, NAT9, NAV2, NBL1, NCAPG, NCF2, NCK1, NCKAP1, NCOR2, NDEL1, NDRG1, NECAP1, NECTIN2, NECTIN3, NEFH, NEK7, NEU1, NEUROG1, NFIL3, NFKBIA, NFKBIL1, NFS1, NFYC, NHERF1, NID2, NLRP7, NME1, NME6, NME7, NMNAT1, NMNAT2, NNAT, NOL3, NOP58, NOS2, NPAS2, NPB, NQO1, NR4A1, NRBP2, NRG1, NRIP1, NRIP3, NRP2, NRSN1, NSG1, NTN1, NUAK1, NUCB2, NUCKS1, NUFIP1, NUP155, NUP35, NUP37, OAS1, ODC1, ODF2, ONECUT1, OR10G8, OR4F6, OR4K2, OR51B2, ORC3, OVOL1, P2RY1, PABIR1, PABPN1, PAK3, PAM, PANX1, PAQR4, PARP12, PARVB, PAX3, PAX5, PAX6, PBXIP1, PCCB, PCK1, PCLAF, PCNA, PCP4, PCYT1A, PDCD4, PDE7A, PDGFC, PDGFRA, PDIA5, PDK1, PDK2, PDK4, PDLIM3, PDPN, PDRG1, PEG3, PERP, PFKFB2, PFN2, PGGHG, PGLYRP1, PHF11, PHTF1, PI4KB, PIAS3, PIGN, PIK3R1, PIK3R2, PIK3R3, PIM2, PINK1, PIP5K1A, PITPNB, PITX2, PITX3, PKHD1L1, PLA2G5, PLD2, PLEC, PLEKHH2, PLEKHM3, PLIN5, PLK4, PLOD3, PLPP3, PLS3, PLXNB1, PLXND1, PODXL, POGLUT2, POLA2, POLE2, POLG, POLR2A, POLR2D, POLR2E, POLR2J, POLR3B, POLR3E, POSTN, POU2F1, POU2F2, PPFIA4, PPIC, PPME1, PPP1CA, PPP1R16B, PPP1R9A, PPP2R5B, PPP2R5C, PRDX4, PREB, PRIM1, PRKAB1, PRKACA, PRKACG, PRKAG2, PRKAR1A, PRKAR1B, PRKAR2A, PRKCA, PRKCD, PRKDC, PRPH, PRPS1, PRSS35, PSD2, PSEN1, PSMA4, PSMA6, PSMB4, PSMC4, PSMD1, PSMD13, PSMD4, PSMD6, PSME1, PSME2, PSMG4, PSRC1, PTAR1, PTCH2, PTCHD4, PTDSS1, PTGER4, PTGS1, PTOV1, PTPN1, PTPN5, PTPRC, PTPRE, PTPRJ, PTX3, PUS1, PXMP4, RAB17, RAB34, RAB5A, RAD51D, RALA, RALGAPA1, RALGDS, RAP1B, RAPGEF3, RARB, RARRES1, RASGRF1, RASL12, RBM45, RBM5, RCN1, RECQL5, REEP4, REEP6, REN, RERE, RETREG1, RFC4, RFC5, RFLNB, RGCC, RGS2, RHBDD3, RIF1, RIGI, RNASE1, RNASEH2B, RNF141, RNF144B, RNF150, RNF166, ROPN1L, RORA, RPA2, RPA4, RPL10A, RPL11, RPL12, RPL13, RPL27A, RPL32, RPL34, RPL36AL, RPL9, RPP14, RPS15, RPS15A, RPS18, RPS21, RPS23, RPS24, RPS28, RPS4X, RPS6KA3, RPS6KA4, RPS6KB1, RPS6KB2, RPS9, RRAS, RRAS2, RRM2B, RRP1, RSRC2, RUFY1, RUNX2, S100A10, S100A4, S100A7A, S100B, SAC3D1, SACM1L, SAMD4A, SCD, SDC1, SEC14L5, SEC24D, SEL1L3, SELL, SEMA3A, SEMA3B, SEMA3C, SEMA7A, SEPTIN4, SERP1, SERPINA1, SERPINE1, SERPINH1, SF3A3, SFTPB, SGCD, SGMS1, SH2B3, SH2D1A, SKP2, SLA, SLAMF1, SLBP, SLC16A3, SLC16A5, SLC16A6, SLC1A5, SLC20A1, SLC24A3, SLC25A10, SLC25A40, SLC27A2, SLC35B2, SLC35H1, SLC37A4, SLC39A10, SLC39A6, SLC43A3, SLC49A4, SLC6A15, SLC6A19, SLC6A8, SLC7A1, SLC7A7, SLC9A1, SLC9A7, SMAD6, SMIM13, SMIM20, SMOX, SMPDL3A, SMURF1, SMYD3, SNRPD1, SNX10, SOD3, SOWAHA, SOX17, SOX4, SOX9, SP1, SPAG5, SPATA2L, SPDEF, SPDL1, SPHK2, SPIN1, SPMIP6, SPOP, SPP1, SPPL2B, SPTLC2, SPX, SQLE, SRPX, SRSF10, SSX3, ST6GALNAC1, ST8SIA2, STAT3, STAT4, STAT5A, STAT6, STIP1, STK24, STRADA, STX12, STXBP1, SUPT4H1, SWAP70, SYK, SYNPO, SYT1, SYT11, TACSTD2, TAF9, TAFA5, TAGLN, TALDO1, TANK, TAP1, TAPBP, TBC1D14, TBC1D3F, TCEA1, TCF4, TCF7L2, TCL1A, TESK1, TESMIN, TFDP1, TFDP2, TFPI, TFRC, TGDS, TGFA, TGFBR2, TGFBR3, THBD, THBS1, THBS2, THY1, TIMP3, TIPIN, TK1, TLCD4, TLR5, TMCO6, TMED1, TMEM131, TMEM191B, TMEM218, TMEM43, TMPRSS4, TNFAIP2, TNFAIP8, TNFRSF10C, TNFRSF12A, TNFRSF14, TNFRSF25, TNFSF10, TNS3, TNS4, TOM1L1, TP53I11, TPD52L2, TPSB2, TPX2, TRA2A, TRABD2A, TRAF1, TRAM2, TRERF1, TRIM14, TRIM2, TRIM44, TRIM6, TRPV4, TRRAP, TSC1, TSC22D2, TSHB, TSPAN13, TSPOAP1, TUBA4A, TUBA8, TUBB6, TUBG1, TUG1, TYROBP, UBA52, UBC, UBD, UBE2C, UBE2D1, UBE2D2, UBE2E2, UBE2K, UBE2M, UBE2N, UBE2Q2, UBE4B, UBIAD1, UBL4A, UCK2, UQCR11, UQCRC2, UQCRH, UQCRQ, UROD, USP12, UTP3, VAMP2, VAMP3, VAMP5, VAMP7, VAMP8, VASH1, VBP1, VCAN, VEGFA, VEGFD, VIPR1, VIPR2, VNN1, VOPP1, VTN, WDR76, WNT1, WNT4, WNT5A, WNT9A, XAB2, YPEL5, YWHAB, ZC2HC1A, ZDHHC21, ZFP36, ZFP36L2, ZNF230, ZNF25, ZNF354B, ZNF404, ZNF518A, ZNF544, ZNF804A, ZNG1A, ZNRF3, ZSWIM7, ZWINT

Column: 1476-4598-12-70-S6.xlsx-c2_all_v3_1_symbols_7ARACNE_FAe-Unnamed_86
Genes (1124): A2M, AADAC, AARD, ABCA7, ABCC8, ABCD2, ABCG1, ABCG5, ABHD17A, ABL1, ACADS, ACE, ACKR3, ACO2, ACSM1, ACTN2, ACTN4, ACVR1, ADA, ADAM10, ADAMTS1, ADCY7, ADD1, ADH4, ADIPOQ, ADIPOR2, ADIRF, ADK, ADORA2B, AGFG1, AGL, AGRN, AHCYL2, AHR, AIFM1, AKR1B1, ALAS2, ALDH1A3, ALG3, ALOX5, ALOXE3, ALX1, AMOT, AMPD3, ANAPC11, ANAPC15, ANGPTL4, ANKRD29, ANKRD33B, ANKRD46, ANLN, ANP32A, ANP32E, ANXA1, ANXA5, AOC2, AP1M1, AP3M1, APEX1, APLN, APOBEC3B, APOE, APOL6, APP, APRT, ARFGEF2, ARHGAP15, ARHGAP18, ARHGAP35, ARHGDIA, ARHGEF2, ARHGEF40, ARHGEF5, ARLN, ARMC7, ARMCX3, ARPC5L, ASB17, ASNS, ASS1, ATF4, ATF5, ATG14, ATOX1, ATP10A, ATP11A, ATP1B3, ATP2B3, ATP2C2, ATP5IF1, ATP5MF, ATP6AP2, ATP6V0D1, ATP6V1B2, ATRX, ATXN1, AURKA, B2M, BACE2, BARD1, BARX1, BCAR3, BCCIP, BCL2L15, BCL3, BCL6, BCL6B, BEX3, BEX4, BGN, BHLHE40, BID, BIK, BIRC3, BIRC6, BLCAP, BLNK, BMI1, BMP5, BMS1, BMX, BNIP2, BRCA2, BRK1, BTG1, BUB1, C10orf120, C1QTNF7, C1orf115, C4BPB, C5, CA2, CACNA1A, CACNG4, CADM1, CALM1, CAPN2, CARD10, CASC3, CASP3, CAT, CAVIN1, CBARP, CBL, CBLB, CCL20, CCN2, CCNB1, CCNB3, CCNC, CCND3, CCNE1, CCNG2, CCNH, CCNL1, CCPG1, CCR1, CCR8, CCS, CD14, CD164, CD1D, CD200, CD38, CD3D, CD63, CD68, CDC20, CDC25A, CDC25C, CDC27, CDC42EP3, CDCA8, CDH13, CDH5, CDKN3, CDS1, CEACAM19, CEBPA, CENPF, CENPM, CENPU, CFAP126, CFB, CFHR1, CGNL1, CGREF1, CH25H, CHAF1B, CHD4, CHLSN, CHRD, CHRNB2, CHST11, CHST2, CINP, CKB, CKS1B, CLCA2, CLDN1, CLDN11, CLDN22, CLGN, CLK1, CLSTN1, CLTA, CLU, CMPK2, CMTM3, CNGA1, CNIH4, CNN2, COL23A1, COL4A3, COL5A3, COL7A1, COPZ2, CORO1C, COTL1, COX6C, COXFA4, CPPED1, CR2, CRABP1, CRIP2, CRISPLD1, CRYBB2, CSF3, CSRNP1, CST3, CTNNA1, CTNNB1, CTR9, CTRL, CTSS, CTSV, CUL1, CUL4A, CWH43, CX3CL1, CXCL1, CXCL8, CYB5B, CYBRD1, CYC1, CYCS, CYP1A1, CYP1B1, CYP21A2, CYP2A6, CYP2J2, CYSLTR1, DACT1, DAP, DBF4, DBNDD2, DBX1, DCLK1, DCN, DCP1A, DCP2, DDC, DDIT3, DDR2, DDX3Y, DDX5, DEFB129, DEPDC1, DEPTOR, DGAT1, DHODH, DHRS1, DHRS12, DHRS2, DHX57, DIAPH3, DIP2A, DKC1, DLC1, DLK1, DMC1, DNAAF10, DNAI2, DNAJA4, DNAJC2, DNAJC6, DNM2, DPEP3, DPH6, DPP3, DPT, DPYSL4, DTX2, DUSP16, DUSP5, DUSP7, DYRK2, DYSF, E2F3, E2F8, EBF1, EBF2, EBP, ECHDC3, ECM1, EEF1A2, EEIG1, EFHD2, EFNA5, EGR1, EIF2S1, EIF3E, EIF4A2, EIF4H, ELAVL4, ELOC, ELOVL1, EMC9, EML1, EML5, EMP1, ENO1, ENPP2, ENPP3, ENPP5, EP300, EPB41L3, EPHA1, EPHA7, EPHX1, ERBB3, ERCC1, ERF, ESRRG, EVC, EXOC4, EXTL2, EZH2, F2RL1, F7, FADS1, FAIM2, FAM167B, FAM20A, FAM229B, FAM43A, FANCA, FAT1, FBXO24, FBXO3, FCN1, FDFT1, FDPS, FERMT1, FERRY3, FGGY, FGL2, FGR, FHL1, FHOD1, FIG4, FKBP1A, FOS, FOXA1, FOXJ2, FOXO1, FSTL1, FTL, FZD2, FZD7, G3BP2, G6PC2, GABRD, GADD45A, GAL3ST4, GALNT12, GAMT, GAR1, GART, GATA2, GATA6, GBP1, GCFC2, GCLM, GEMIN6, GINS2, GINS4, GJA1, GJA3, GLIPR1, GLRA2, GLRX, GLT8D2, GLUD2, GLUL, GMFB, GMFG, GNA11, GNAS, GNB1, GNE, GPLD1, GPR19, GPRASP1, GPX3, GRB2, GRIA1, GRIK2, GRK2, GSE1, GSK3B, GSTA4, GTF2A2, GUF1, GXYLT2, GYG1, GZMA, H2AC21, H2BC5, H2BC9, H3-3B, H3C7, H4C5, HAS1, HBD, HBP1, HCK, HDAC1, HDAC9, HERC3, HHAT, HIP1R, HIPK2, HIVEP3, HJURP, HLA-DMB, HLA-DPB1, HLA-DQA1, HLA-G, HMGA1, HMGA2, HMOX1, HMOX2, HNF4A, HNRNPA1, HNRNPD, HNRNPDL, HNRNPL, HOMER2, HORMAD1, HOXC6, HOXD11, HOXD8, HPCAL1, HPGD, HRH2, HS3ST3B1, HTT, IARS2, ICA1, ICAM2, ID4, IFI30, IFI6, IFIT1, IFNA10, IFNA13, IFNA8, IGFBP5, IGFBP6, IGFBP7, IKBIP, IL13RA1, IL17A, IL1R2, IL5, IL5RA, IL6, ILRUN, IMMT, IMPDH2, INHBC, INPP4B, IRF2BPL, IRF3, IRF6, IRS1, IRS2, ITCH, ITGA6, ITGB2, ITGB4, ITGB5, ITGB8, ITPR2, ITSN1, JAG1, JTB, JUN, JUNB, KATNB1, KATNIP, KCNB1, KCNJ3, KCNJ4, KCNK1, KDELR2, KDM1A, KDM3A, KDM6B, KIF11, KIF18B, KL, KLF13, KLF4, KLF5, KLHL7, KNSTRN, KNTC1, KPNA5, KRABD1, KRT4, KRT5, KRTAP4-8, LAMA5, LAMB1, LAMP3, LARS2, LCN2, LDHAL6B, LDLR, LEPROT, LIMK2, LIN9, LMNA, LMOD1, LOXL1, LPAR3, LRCH4, LRRC4, LRRC49, LTBP2, LYN, LYPLA1, LYZ, M6PR, MAD2L1, MAN2A1, MAP2K1, MAP2K2, MAP3K1, MAP3K13, MAP3K7, MAPK1, MAPK10, MAPK13, MAPK3, MAPKAPK3, MAPRE2, MARCHF5, MARCKSL1, MAT1A, MAT2A, MBD1, MBD4, MBNL1, MBTPS1, MC1R, MC5R, MCF2L, MDC1, MDM2, ME1, MED19, MED6, MEF2C, MELK, METTL3, MFAP2, MFN1, MFSD1, MIDN, MIPEP, MIS18BP1, MLH1, MLST8, MLXIPL, MMRN1, MNS1, MNX1, MORC3, MOXD1, MPEG1, MPHOSPH9, MPL, MRC1, MRPL10, MRPL15, MRPL50, MRPS23, MRPS31, MRPS33, MSH2, MSMO1, MSRA, MSX2, MT1X, MTIF2, MTSS1, MTUS1, MUC1, MUC2, MUC4, MXI1, MXRA7, MYC, MYO10, MYO1G, MYO5C, NAA15, NAA50, NAMPT, NBN, NCAN, NCAPG, NCKAP1, NCOA1, NDC80, NDFIP1, NDRG1, NDUFA6, NDUFS1, NECTIN2, NELFE, NES, NEU2, NFIB, NHSL2, NIPBL, NKG7, NKTR, NLGN4X, NMI, NMRK1, NNAT, NNMT, NOLC1, NOP2, NOS2, NOTCH4, NOX1, NOX4, NPPB, NPTN, NPTX1, NR2C2, NR2F1, NR3C2, NRF1, NRIP1, NRM, NRP2, NTAN1, NTRK1, NUB1, NUBP1, NUF2, NUMB, NUP50, NUP58, NUP88, NUPR1, OAS1, OGDH, OGN, OLR1, OPTN, OR10G9, OR1C1, OR4D2, OSBPL3, OSMR, OSR1, OXA1L, PAF1, PAFAH1B1, PAICS, PALLD, PALM2AKAP2, PATJ, PATZ1, PAX5, PCDH20, PCDH7, PCDHA10, PCTP, PDE2A, PDE8A, PDLIM5, PDLIM7, PDP1, PDSS1, PDZRN3, PECR, PEX3, PFN1, PGF, PGM2, PGPEP1, PHF19, PHLDA1, PHYH, PIK3CA, PIK3CG, PIK3R3, PIM2, PLAAT1, PLAAT3, PLAUR, PLCB4, PLCXD1, PLK4, PLPP2, PLPPR3, PLSCR1, PMAIP1, POLA2, POLD3, POLR1E, POLR2A, POLR2C, POLR2K, POLR3E, POLR3G, POLR3GL, POU4F1, PPAT, PPIF, PPIG, PPM1D, PPM1F, PPM1K, PPM1L, PPP1CB, PPP1R14A, PPP1R15A, PPP1R2, PPP2R1B, PPP5C, PRAG1, PRC1, PRDX2, PRDX3, PREP, PRG4, PRICKLE1, PRIM2, PRKACB, PRKAR1A, PRKAR2B, PRKCH, PRKCQ, PRKN, PRR15, PRR15L, PRR4, PRR5, PRRC2B, PRSS27, PRSS53, PRTN3, PRUNE1, PRXL2A, PSIP1, PSMA2, PSMA4, PSMA5, PSMA7, PSMB8, PSMC5, PSMD5, PSME1, PSME2, PTEN, PTGER4, PTGS2, PTMA, PTPRO, PUM3, PURA, PUS10, PXDN, PXN, QNG1, RAB14, RAB40B, RAB5C, RAD21, RAI14, RALGPS1, RAN, RASA1, RASD1, RASGEF1A, RASGRP2, RBBP4, RBM14, RBM19, RBM3, RBM34, RC3H2, RCAN1, RCC2, RDH16, RDM1, REEP1, REG1A, RERG, RESF1, RET, RFC4, RFTN1, RGR, RHOB, RIDA, RIMS2, RMI2, RMND5A, RNASEH2A, RNF146, RNF149, RNF183, RNF185, RO60, ROR2, RORA, RPA3, RPL22, RPL28, RPL34, RPL38, RPL5, RPN2, RPS10, RPS19, RPS21, RPS24, RPS27, RPS27A, RPS4Y1, RPS6KA4, RPS6KA5, RPS6KC1, RPS7, RPS9, RRAD, RRN3, RSPH14, RSRP1, RUBCNL, RUNX1, RUVBL1, RUVBL2, RYR3, S100A10, S100A14, S100A9, SAC3D1, SACM1L, SAP30, SAP30BP, SDAD1, SDC2, SDHD, SEC23IP, SEC24D, SEL1L3, SELENOK, SELENOM, SEMA6A, SEPTIN11, SERINC3, SERPINE1, SET, SF3B1, SFPQ, SGK1, SGK3, SGMS2, SGSH, SH2D1B, SH3BP4, SH3GL2, SHH, SIGLEC1, SIN3B, SINHCAF, SIRT3, SKA2, SKIL, SKP1, SLAIN1, SLAMF6, SLC10A6, SLC12A4, SLC12A6, SLC22A14, SLC22A17, SLC25A5, SLC29A1, SLC35E2B, SLC35E3, SLC36A1, SLC38A10, SLC38A6, SLC40A1, SLC44A2, SLC4A4, SLC5A4, SLC67A1, SLC6A4, SLC6A5, SLC7A3, SLC7A5, SLC7A6, SLC7A6OS, SLC9A1, SLFN12, SLIRP, SLPI, SMAP1, SMARCAD1, SMC2, SMNDC1, SMPD1, SMTNL2, SND1, SNRPA1, SNRPB2, SNRPD1, SNRPF, SNRPG, SNX30, SOCS1, SOD3, SORBS2, SOX4, SPAG4, SPAG6, SPANXA2, SPART, SPC25, SPDL1, SPDYE1, SPHK1, SPIN1, SPINK1, SPP1, SPTY2D1, SRGAP2, SRGN, SRP14, SRPK3, SRR, SRRM2, SRSF1, SSB, SSBP1, SSRP1, ST14, ST6GAL1, ST6GALNAC4, ST7, STEAP3, STK17A, STK24, STMN4, STUM, STX4, STXBP3, SUCLG2, SULF1, SULT1A1, SULT1C2, SUPV3L1, SURF2, SWAP70, SYBU, SYNM, SZRD1, TACSTD2, TAF10, TAF11, TAF1A, TAF1C, TANGO2, TANK, TAP2, TARDBP, TBC1D9B, TBL1XR1, TBX3, TCF12, TCHH, TCIM, TCN1, TCN2, TDG, TENT5A, TF, TFCP2L1, TFPI, THBD, TIAM1, TK1, TLK2, TMED4, TMEM132A, TMEM144, TMEM151B, TMEM176A, TMEM182, TMEM229B, TMEM47, TMPRSS13, TMPRSS3, TMSB10, TMT1A, TMTC4, TNC, TNFSF10, TNPO3, TOB1, TOB2, TOMM34, TOP6BL, TOPBP1, TOR1A, TP53INP2, TPK1, TPSAB1, TPSD1, TRAF1, TRAF3IP3, TRAM1, TRAM2, TRIAP1, TRIM7, TRMT61A, TROAP, TRPA1, TRPC6, TSC22D3, TSFM, TSPAN2, TSPYL4, TTC3, TTC39B, TUBA4A, TUBB3, TXNRD1, TXNRD3, U2AF2, UAP1, UBA7, UBB, UBE2D3, UBQLN1, UCP2, UGT2B15, UNC119, UNC5A, UQCRFS1, USP25, USP29, USP46, UTS2B, VAMP5, VAMP7, VAV1, VAV2, VAV3, VCL, VDAC1, VIM, VNN1, VPS37A, WDR37, WDR46, WEE1, WIPI1, WLS, WNK1, WNT3A, WSB1, WSCD1, XRCC5, YIF1B, YTHDF1, YWHAB, YWHAH, YWHAQ, ZBED4, ZBTB33, ZBTB47, ZBTB5, ZC3HAV1L, ZFAND1, ZFAND5, ZFR2, ZIC3, ZKSCAN3, ZMAT3, ZNF148, ZNF185, ZNF20, ZNF24, ZNF395, ZNF485, ZNF560, ZNF564, ZNF766, ZNRD2, ZWILCH

Column: 1476-4598-12-70-S6.xlsx-c2_all_v3_1_symbols_7ARACNE_FAe-Unnamed_87
Genes (1111): AARS1, AASDHPPT, ABCB5, ABCC9, ABCG4, ABCG5, ABHD3, ABHD8, ABI1, ABI3BP, ABL2, ABLIM1, ABTB2, ABTB3, ACAA2, ACADM, ACP5, ACSL1, ACTB, ACTR3, ACVR1B, ADAM10, ADAM19, ADAMTS20, ADAMTS3, ADCY7, ADCYAP1, ADGRG1, ADORA1, ADSL, AGL, AGRN, AGTPBP1, AHCYL1, AHCYL2, AHDC1, AHR, AK3, AK4, AKR7A3, AKT1, AKTIP, ALDH1L2, ALDH6A1, ALDH7A1, AMY1A, ANAPC1, ANAPC4, ANG, ANKRD50, ANXA4, ANXA8L1, AP1M2, AP3B1, APC, APOA2, APOBEC3A, APOC1, AQP1, ARAP1, AREG, ARF5, ARHGAP10, ARHGAP22, ARHGAP35, ARHGDIA, ARHGEF18, ARHGEF2, ARHGEF40, ARL14, ARL15, ARMCX2, ARPC4, ASF1B, ASS1, ATAD1, ATF3, ATF4, ATF5, ATG4A, ATP11B, ATP13A2, ATP2B4, ATP5F1B, ATP5MF, ATP5PF, ATP6V0A1, ATP6V0E1, ATP6V1C1, ATP7B, ATXN10, BAD, BAG3, BAK1, BARX2, BASP1, BBX, BCL2, BDH2, BHLHE40, BHLHE41, BIRC2, BIRC5, BLMH, BLVRB, BMP1, BMP7, BRAF, BRD7, BRF2, BRIX1, BTG1, BTG2, BTRC, C11orf87, C1QA, C1QBP, C1orf116, C22orf23, C2CD5, C5, C6orf62, CA12, CABP7, CACNB2, CALB1, CALM3, CAMK2D, CANX, CAP2, CASP8, CAST, CASZ1, CAT, CAV2, CBX7, CCDC170, CCDC28B, CCK, CCN1, CCN4, CCNA2, CCND1, CCND2, CCNF, CCNL1, CD14, CD164, CD19, CD24, CD27, CD44, CD5, CD55, CD6, CD82, CD9, CD99, CDC14B, CDC26, CDC37, CDC42, CDC42EP3, CDCA5, CDCA7, CDH11, CDH16, CDK1, CDK5, CDK8, CDKN3, CDR2, CDS1, CDY2A, CDYL, CEMIP2, CENPA, CENPF, CENPM, CENPN, CEP55, CEP70, CFHR4, CFLAR, CHCHD2, CHPT1, CHST15, CKAP5, CLCA4, CLCN7, CLDN15, CLEC9A, CLU, CMTM3, CNOT1, CNOT7, CNR1, COA8, COIL, COL11A1, COL11A2, COL2A1, COLEC12, COPA, COPS2, COQ7, CORO1A, CORO1B, COTL1, COX17, COX5B, COX7C, COXFA4L3, CP, CPM, CRABP2, CRIP1, CRYAB, CRYZL1, CSDC2, CSF3R, CSTB, CSTF3, CTNNAL1, CTNND2, CTNS, CTSL, CTSZ, CXCL10, CXCL13, CXCL2, CXCL5, CXCL6, CXCL9, CXCR3, CXCR4, CXXC5, CYBA, CYCS, CYFIP1, CYP1B1, CYP27B1, CYTH1, DCK, DCTN4, DCUN1D4, DDA1, DDX6, DHX33, DHX38, DIPK2A, DLAT, DMAC2L, DMPK, DMRT3, DNAH12, DNAJA1, DNAJB9, DNAJC24, DNAJC27, DNAL1, DNAL4, DOCK10, DPP4, DPY19L1, DRC1, DSC2, DTX3L, DUSP2, DVL3, E2F5, E2F7, ECI1, ECT2, EDEM2, EDEM3, EDN2, EEF1D, EEF2K, EFHD2, EFNB1, EFNB3, EIF3H, EIF4B, ELANE, ELAVL2, ELF1, ELK3, ELOB, ELP1, EMD, EMILIN1, EMP3, ENTPD7, EPAS1, EPCAM, EPHA4, EPM2AIP1, EPS8, ERCC1, ERGIC1, ERGIC3, ESAM, ETS1, EVI2A, EXO5, F2RL2, F2RL3, F8A1, F9, FADD, FAM111A, FAM169A, FAM50A, FAM89B, FANCL, FAS, FAT4, FBF1, FBP1, FBXO17, FBXO3, FBXO47, FBXO5, FBXW11, FCGR2A, FCGRT, FCHO1, FDPS, FGFR1, FGFR3, FGFR4, FHL1, FKBP5, FLNA, FLNC, FLRT3, FLT1, FLVCR1, FMOD, FOS, FOSB, FOXK2, FOXP1, FPR1, FRS3, FST, FUT7, FZD5, GAB2, GABRQ, GAD1, GADD45B, GALR1, GAS2L3, GAS7, GASK1B, GATA2, GBA3, GBP7, GCHFR, GCLM, GCNT2, GEMIN2, GEMIN4, GFUS, GHR, GHRHR, GID4, GINM1, GINS1, GJA1, GJA5, GJB5, GJC1, GJC2, GLP2R, GLRX, GM2A, GMPS, GNAI1, GNAI3, GNAS, GNE, GNPTAB, GP2, GPBP1L1, GPI, GPNMB, GPR12, GPR157, GPR183, GPR22, GPR39, GPR4, GRB7, GRIK3, GRN, GRP, GSK3B, GSN, GTF2H1, GTF2H5, GTF3A, GTPBP4, GUCY1B1, GYPC, GZMA, GZMK, H1-10, H1-2, H2AC6, H2AZ1, H2AZ2, H2BC11, H2BC14, H2BC17, H4C7, HAS2, HBS1L, HCFC1, HCFC1R1, HCRT, HDAC11, HEBP2, HEG1, HELZ, HEPACAM, HES2, HEYL, HFE, HIPK2, HLA-DMA, HMGB3, HMGCL, HNRNPM, HNRNPR, HOOK1, HOPX, HP, HPRT1, HRAS, HRK, HSD17B2, HSP90AB1, HSPA12A, HSPB7, IARS2, ICAM3, ID4, IDE, IER3, IFFO2, IFI16, IFI27L2, IFI30, IFI44L, IFNA10, IFNA14, IFNLR1, IFRD2, IFT20, IGFBP3, IKBKG, IL11, IL13RA2, IL1B, IL1R1, IL1RAP, IL33, IL6, IMMP2L, INHBA, INHBB, INPP5F, INTS3, IRS4, ISCA1, ISG20, ITGA2, ITGA2B, ITGA4, ITGB1, ITGB5, ITK, ITPR3, ITPRID2, JPT1, KANK1, KATNAL1, KCNAB1, KCNH1, KCNJ12, KCNJ5, KDM5A, KEL, KIAA0040, KIF2A, KIF3C, KIF5A, KIF5C, KIFAP3, KIFC1, KLC4, KLF13, KLF4, KLF7, KLRC2, KNOP1, KRT18, KRT7, KRTCAP2, KYNU, LAMA2, LAMA4, LAMB1, LCP2, LGALS1, LGR6, LHPP, LHX8, LIF, LILRA2, LILRB3, LIMK1, LIMK2, LIMS3, LMF1, LNPEP, LOXL1, LOXL2, LOXL3, LPP, LRBA, LRRC8A, LSS, LST1, LTBP4, LUM, LY6E, LZIC, MACF1, MAD2L1, MAFF, MAFG, MAL2, MAN2B2, MANBA, MAP2, MAP2K1, MAP2K2, MAP2K6, MAP3K14, MAP4K4, MAPK11, MAPK3, MAPK7, MAPK8IP1, MAPKAP1, MAPKAPK3, MARCHF3, MARCHF5, MARVELD2, MAT2A, MATK, MATN2, MBD2, MCF2L, MCL1, MCM3, MCM8, MCUB, MDFI, MED10, MEF2A, METTL25B, METTL27, MFAP5, MFGE8, MFSD1, MGAT3, MGLL, MICOS10, MID1, MIDEAS, MINDY3, MKNK2, MLST8, MMD, MMP1, MMP14, MMP17, MON2, MORC3, MPC2, MRC1, MRC2, MREG, MRPL3, MRPL36, MRPS2, MSI2, MT1G, MT2A, MTFR2, MTNR1A, MUC4, MX2, MXD4, MYADM, MYD88, MYH8, MYL11, MYL4, MYO10, MYOF, MYORG, NAA38, NAALAD2, NACC2, NASP, NAT1, NATD1, NCAPG, NCAPH, NCK1, NDRG1, NDUFA5, NDUFA7, NDUFAF7, NEBL, NEDD4L, NEK6, NF2, NFIL3, NIPAL1, NIPSNAP1, NOC4L, NOD2, NOP16, NOP2, NOP56, NOTCH1, NOVA2, NOXA1, NR3C1, NR4A2, NSD1, NSMCE4A, NSUN3, NSUN5, NTAN1, NUCLEOLIN, NUDCD3, NUDT14, NUP107, NUP133, NUP35, NUSAP1, OAS1, OAZ2, OCRL, ODAM, OLFML2B, OR10S1, OR4C15, OR7D4, ORAI2, ORM1, OVOL1, OXCT1, P2RX3, PABPC1, PAGE1, PAICS, PAIP2, PAK5, PALM2AKAP2, PAQR3, PAX2, PBX2, PCCA, PCDH17, PCMT1, PCNA, PCSK5, PDCD1LG2, PDE1B, PDGFRA, PDIA6, PDK2, PDK4, PDLIM4, PEBP1, PECAM1, PEG10, PEX11A, PEX2, PFKL, PGK2, PHGDH, PHIP, PHLDA2, PIGO, PIGW, PIK3CG, PIK3R1, PIK3R2, PIKFYVE, PIM1, PIN4, PJA2, PKD1, PKP4, PLA2G4C, PLAGL2, PLCB4, PLEKHF1, PLEKHG3, PLGLB2, PLLP, PLPP1, PLS3, PLSCR1, PLTP, PLXNA2, PMCH, PMEPA1, PNN, POFUT1, POLD4, POLE, POLR2B, POLR2D, POLR2L, POSTN, PPID, PPL, PPM1E, PPM1H, PPP1R14C, PPP1R2C, PPP2R2A, PPP2R5B, PRDX1, PRDX2, PRIM1, PRKAB2, PRKACA, PRKACB, PRKACG, PRKAR2B, PRKCA, PRKCB, PRKD3, PRLR, PRMT2, PRNP, PRPS2, PRR5L, PRSS21, PRXL2A, PSMA6, PSMB1, PSMB9, PSMC6, PSMD7, PSME2, PTGER4, PTOV1, PTPN11, PTPN13, PTPN6, PTPRCAP, PUM2, PUS7, PVR, PXDC1, PYCR1, QNG1, QPRT, RAB2A, RAB5A, RAD51AP1, RAD51C, RAE1, RANBP1, RARRES1, RASSF2, RASSF4, RB1, RBL1, RBM3, RBP1, RBX1, RCBTB2, RCN1, RCN2, RCN3, RDH14, RELB, REV1, RFC3, RFC4, RGCC, RGS16, RHBDD2, RHBDL1, RHOA, RHOD, RHOV, RIDA, RIOX2, RMDN1, RNASE4, RND3, RO60, RPGRIP1, RPL10L, RPL13, RPL27A, RPL29, RPL3, RPL35A, RPRD2, RPS11, RPS20, RPS27A, RPS29, RPS5, RPS6, RPS6KA1, RRAD, RRAGD, RRM2, RRP7A, RSRC1, RTN3, RUFY1, RUNX1, RUVBL2, RWDD2B, RYR1, S100A10, S100A12, S100A13, SACK1D, SAFB, SAFB2, SAR1B, SART3, SASH3, SBSPON, SCAP, SCAPER, SCD, SCGB2A2, SDF2L1, SDHA, SEC23B, SECTM1, SEL1L3, SELENOT, SELPLG, SEMA3C, SEMA3D, SEMA6D, SEPHS2, SERBP1, SERPINH1, SESN1, SEZ6L2, SF3B6, SFPQ, SGMS1, SGO2, SH2B3, SHC1, SHFL, SHISA2, SIDT2, SIGLEC5, SKP1, SKP2, SLA, SLC12A7, SLC16A7, SLC22A3, SLC25A23, SLC25A30, SLC26A2, SLC29A1, SLC29A3, SLC2A6, SLC30A2, SLC31A1, SLC35B1, SLC35B2, SLC35E2B, SLC39A14, SLC39A9, SLC43A1, SLC52A2, SLC6A8, SLC7A5, SLC9A8, SLPI, SLTM, SMAGP, SMARCA4, SMARCC1, SMC1A, SMCHD1, SMIM11, SMO, SMS, SNCA, SNRK, SNRNP25, SNRNP70, SNRPA1, SNRPE, SNRPN, SNTB2, SOCS1, SOCS6, SOD2, SORBS2, SOX11, SPAG5, SPART, SPDEF, SPON1, SPOPL, SPRED1, SPRR1A, SPTA1, SPTAN1, SPTBN1, SQLE, SRM, SRPK2, SRPRA, SRRM2, SRSF11, SRSF3, SRSF6, SSTR5, ST13, ST14, ST3GAL5, ST6GAL1, ST8SIA4, STAM2, STARD7, STEAP1, STK38L, STK4, STRBP, STX1B, STXBP5, SUGP2, SUMO1, SYNDIG1, SYNE2, SYNE4, SYNGR2, SYNJ2, TADA3, TAF11, TAF1B, TAPBP, TATDN1, TBC1D1, TBCCD1, TBK1, TBXAS1, TCEAL3, TCF12, TCF19, TCF3, TCN2, TDRD1, TEC, TEPSIN, TFAP2C, TFPI2, TGFBR3, TGIF1, THBS1, TIMM17A, TIMP1, TK1, TM2D2, TMBIM6, TMEM100, TMEM106B, TMEM126A, TMEM132A, TMEM222, TMEM259, TMEM53, TMEM63B, TMEM64, TMEM71, TMPRSS3, TMSB4X, TNF, TNFRSF17, TNKS2, TNNC1, TNNI1, TNPO2, TNS3, TP53INP1, TPP1, TRAF4, TRIB3, TRIM32, TRIM52, TRIP13, TRO, TRPC6, TRPM4, TSC22D1, TSHR, TSPAN13, TSPAN2, TSPAN33, TST, TTC39B, TTC39C, TTC8, TTC9, TUBB6, TUBGCP6, TUFT1, TUG1, TXNDC5, TXNIP, UBA52, UBAP1, UBE2C, UBE2D2, UBE2D3, UBE2I, UBE2S, UBE4A, UBL5, UBXN6, UHRF1, ULK1, UNC5B, UNG, UQCRC2, USP13, USP14, USP25, USP5, UTS2, VAMP8, VBP1, VCAN, VEGFA, VIM, VPS37B, VSTM2L, VWDE, WDFY2, WDFY3, WDR45, WIF1, WLS, WT1, XBP1, XPO5, YBX2, YEATS2, YWHAH, YWHAZ, YY1AP1, ZBED4, ZBTB5, ZC3H15, ZCWPW1, ZDHHC17, ZDHHC2, ZFC3H1, ZFP28, ZFX, ZMIZ1, ZNF157, ZNF215, ZNF281, ZNF33B, ZNF343, ZNF410, ZNF506, ZNF532, ZNF587, ZNF672, ZNF740, ZNF8, ZNF875, ZNG1A, ZNHIT2, ZRANB1, ZSCAN2, ZSCAN25, ZWINT, ZYX
